Source: Rummagene, which extracts columns of genes from supplementary tables. Genes are given as human symbols even where the study used another organism, and not in the table's order.

Genes (55): ADGRG2, AK2, ANG, ANO1, BIRC2, BNIP3, CA2, CCL1, CCN4, CD4, CNEP1R1, CTNNA2, CTSV, CXCR4, EFCC1, EMILIN2, GBP7, GPM6B, GPR141, H1-0, HBG1, HBG2, HEATR3, IFI27L2, IFIT5, IRF1, ISG20L2, LAMP1, LGMN, LIPA, LY6E, LY75, MERTK, MORC2, MYOF, NMI, NMU, PARP15, PLBD1, PTPN13, RAB39A, RAB42, RCSD1, RGS1, ROCK1, RXFP1, SAMD13, SEMA3E, SF3A2, STAT1, TSPAN8, TTC7B, TXNDC5, UTS2B, ZDHHC23
Column: srep10294-s1.pdf-15-C7
Caption: Supplementary Information

Genes (57): ARRDC2, ATP11B, CCR2, CD28, CFH, CHCHD3, CMPK2, CMTR1, COL6A1, COL6A2, CTLA4, CX3CL1, CX3CR1, EIF2AK2, EPSTI1, FN1, HEBP1, IFIH1, IL18R1, IRF4, KPNA2, LGALS3, LYG2, MOV10, MX1, MXRA8, NFE2L2, NPL, NRP2, PLA2R1, PLCXD1, RGL1, RNF213, SAMD9L, SLBP, SLC43A2, SLC6A6, SLCO2B1, SMCHD1, SNTB1, SNX10, SOAT1, TENT5C, TFRC, TNFRSF18, TPX2, TRANK1, TRIM25, TSPO2, TUBB1, TUT4, TXK, UBASH3A, ULK2, USP18, ZC3HAV1, ZNFX1
Column: srep10294-s1.pdf-16-FAS
Caption: Supplementary Information

Genes (42): ABCA1, ABCG2, ASPM, ATP8A1, CA13, CCR8, CNST, DDX60, ERO1A, GP9, GREB1L, GSTA3, GZMA, HELZ2, IGSF3, IL18RAP, IL33R, IL6ST, KANK1, KIAA0319L, KIF11, LAMA5, OCRL, PDK4, PFKFB4, PLK1, RHAG, RHD, RIF1, RMDN3, RSAD2, SGMS1, SLC25A13, SLC25A37, SLC7A5, SPTB, TARS1, TNC, TPH1, TRANK1, VNN1, ZNF76
Column: srep10294-s1.pdf-17-ARRDC3
Caption: Supplementary Information

Genes (35): ARRDC2, BIRC2, BNIP3, CFH, COL6A2, CTSV, CX3CR1, CXCR4, FN1, GBP7, H1-0, IFIH1, IRF4, KPNA2, LGMN, LIPA, MX1, MXRA8, NFE2L2, NMI, PLBD1, PLCXD1, RCSD1, RGS1, RNF213, SAMD13, SAMD9L, SLBP, SLC43A2, SLC6A6, SMCHD1, TRANK1, TUBB1, TUT4, TXNDC5
Column: srep10294-s1.pdf-19-SAMD13
Caption: Supplementary Information

Genes (30): ABCA1, ARRDC3, ATP11B, ATP8A1, CHCHD3, CNST, COL6A1, CTLA4, EIF2AK2, GSTA3, HEBP1, IL18R1, KIAA0319L, KIF11, LAMA5, OCRL, PFKFB4, PLA2R1, RGL1, RIF1, SGMS1, SLC25A13, SLC7A5, SNX10, SOAT1, TNC, TPH1, TRANK1, TSPO2, TXK
Column: srep10294-s1.pdf-20-ARRDC2
Caption: Supplementary Information

Genes (34): ADGRG2, ASPM, ATP1B4, CALD1, CKB, CNRIP1, COL1A2, COL21A1, COL22A1, CSRP1, DAB1, DPYSL2, EDN3, HSP90AA1, IL33R, KANK1, LAMA4, MYH11, NAAA, NGFR, NPNT, OLFML2B, PDK4, PKDCC, PTGS2, PTPN13, RERGL, RPS27L, RXFP1, SERPINH1, SLC25A37, THBS1, TTC7B, ZDHHC23
Column: srep10294-s1.pdf-21-LOC769174
Caption: Supplementary Information

Genes (45): AK2, ANG, ANO1, BIRC2, BNIP3, CA2, CD4, CFH, COL6A2, CTNNA2, CX3CL1, CX3CR1, CXCR4, EFCC1, FAS, FN1, GBP7, GPM6B, HEATR3, IRF1, IRF4, KPNA2, LIPA, LYG2, MORC2, MX1, MYOF, NFE2L2, NMI, NRP2, PLBD1, PLCXD1, RGS1, RNF213, ROCK1, SAMD13, SEMA3E, SLBP, SLC43A2, SLC6A6, STAT1, TSPAN8, TUT4, TXNDC5, ZC3HAV1
Column: srep10294-s1.pdf-22-GPR64
Caption: Supplementary Information

Genes (33): ARRDC2, ARRDC3, ASPM, CHCHD3, CTLA4, GSTA3, GZMA, HEBP1, IL33R, IL6ST, KANK1, KIAA0319L, KIF11, LAMA5, OCRL, PDK4, PFKFB4, PLA2R1, RGL1, RMDN3, SGMS1, SLC25A13, SLC25A37, SLC7A5, SNTB1, SNX10, SOAT1, TNC, TNFRSF18, TPH1, TPX2, TSPO2, TXK
Column: srep10294-s1.pdf-23-FN1
Caption: Supplementary Information

Paper: PMC4434839
